Paper: PMC8159799
Source: Rummagene, which extracts columns of genes from supplementary tables. Genes are given as human symbols even where the study used another organism, and not in the table's order.

Column: 10571_2020_Article_971.nxml--Gene
Caption: transcripts that would putatively code for either N- or C-terminally truncated 6TM variants (Table **3**)  Human and mouse GPCR genes with annotated transcripts that can code for N-terminally truncated 6TM receptor variants that are implicated in pain, psychiatric disorders, and addictionCCKARCCKBRGLP2ROPRD1OPRK1OPRL1OPRM1OR2AJ1OR56A5OR9Q2QRFPRTS′CR2
Genes (11): CCKAR CCKBR GLP2R OPRD1 OPRK1 OPRL1 OPRM1 OR2AJ1 OR56A5 OR9Q2 QRFPR

Column: 10571_2020_971_MOESM2_ESM.docx-0-6TM_truncated_GPCRs_1
Caption: Supplementary file2 (DOCX 2286 kb)
Genes (51): ADGRE1 ADGRG4 ADRA1A ADRA2C AVPR2 BDKRB1 CALCR CCKBR CCR5 CCR8 CRHR1 DRD3 F2RL3 FFAR4 FZD6 GCGR GHRHR GHSR GNRHR GPR107 GPR158 GPR161 GPR39 GPR6 GPR78 GRM4 GRM7 HCRTR2 HRH3 HTR2A LHCGR MC4R MLNR NMBR NPY1R NTSR2 OPN1SW OR10D3 OR4X1 OR5D16 PTGDR PTGFR PTGIR QRFPR RGR S1PR1 S1PR5 SMO SSTR5 TAS2R46 TPRA1

Column: 10571_2020_971_MOESM1_ESM.xlsx-Genes_by_category-GPCR_genes_Uniprot
Caption: Supplementary file1 (XLSX 44 kb)
Genes (792): ACKR1 ACKR2 ACKR3 ACKR4 ACKR5 ADCYAP1R1 ADGRA1 ADGRA2 ADGRA3 ADGRB1 ADGRB2 ADGRB3 ADGRD1 ADGRD2 ADGRE1 ADGRE2 ADGRE3 ADGRE5 ADGRF1 ADGRF3 ADGRF4 ADGRF5 ADGRG1 ADGRG2 ADGRG3 ADGRG4 ADGRG5 ADGRG6 ADGRG7 ADGRL1 ADGRL2 ADGRL3 ADGRL4 ADGRV1 ADORA1 ADORA2A ADORA2B ADORA3 ADRA1A ADRA1B ADRA1D ADRA2A ADRA2B ADRA2C ADRB1 ADRB2 ADRB3 AGTR1 AGTR2 APLNR AVPR1A AVPR1B AVPR2 BDKRB1 BDKRB2 BRS3 C3AR1 C5AR1 C5AR2 CALCR CALCRL CASR CCKAR CCKBR CCR1 CCR10 CCR2 CCR3 CCR4 CCR5 CCR6 CCR7 CCR8 CCR9 CCRL2 CELSR1 CELSR2 CELSR3 CHRM1 CHRM2 CHRM3 CHRM4 CHRM5 CMKLR1 CMKLR2 CNR1 CNR2 CRHR1 CRHR2 CX3CR1 CXCR1 CXCR2 CXCR3 CXCR4 CXCR5 CXCR6 CYSLTR1 CYSLTR2 DRD1 DRD2 DRD3 DRD4 DRD5 EDNRA EDNRB F2R F2RL1 F2RL2 F2RL3 FFAR1 FFAR2 FFAR3 FFAR4 FPR1 FPR2 FPR3 FSHR FZD1 FZD10 FZD2 FZD3 FZD4 FZD5 FZD6 FZD7 FZD8 FZD9 GABBR1 GABBR2 GALR1 GALR2 GALR3 GCGR GHRHR GHSR GIPR GLP1R GLP2R GNRHR GPBAR1 GPER1 GPR101 GPR119 GPR12 GPR132 GPR135 GPR139 GPR141 GPR142 GPR143 GPR146 GPR148 GPR149 GPR15 GPR150 GPR151 GPR152 GPR153 GPR156 GPR157 GPR158 GPR160 GPR161 GPR162 GPR17 GPR171 GPR173 GPR174 GPR176 GPR179 GPR18 GPR183 GPR19 GPR20 GPR21 GPR22 GPR25 GPR26 GPR27 GPR3 GPR31 GPR32 GPR33 GPR34 GPR35 GPR37 GPR37L1 GPR39 GPR4 GPR42 GPR45 GPR50 GPR52 GPR55 GPR6 GPR61 GPR62 GPR63 GPR65 GPR68 GPR75 GPR78 GPR82 GPR83 GPR84 GPR85 GPR87 GPR88 GPRC5A GPRC5B GPRC5C GPRC5D GPRC6A GRM1 GRM2 GRM3 GRM4 GRM5 GRM6 GRM7 GRM8 GRPR HCAR1 HCAR2 HCAR3 HCRTR1 HCRTR2 HRH1 HRH2 HRH3 HRH4 HTR1A HTR1B HTR1D HTR1E HTR1F HTR2A HTR2B HTR2C HTR4 HTR5A HTR6 HTR7 KISS1R LGR4 LGR5 LGR6 LHCGR LPAR1 LPAR2 LPAR3 LPAR4 LPAR5 LPAR6 LTB4R LTB4R2 MAS1 MAS1L MC1R MC2R MC3R MC4R MC5R MCHR1 MCHR2 MLNR MRGPRD MRGPRE MRGPRF MRGPRG MRGPRX1 MRGPRX2 MRGPRX3 MRGPRX4 MTNR1A MTNR1B NMBR NMUR1 NMUR2 NPBWR1 NPBWR2 NPFFR1 NPFFR2 NPSR1 NPY1R NPY2R NPY4R NPY5R NTSR1 NTSR2 OPN1LW OPN1MW OPN1SW OPN3 OPN4 OPN5 OPRD1 OPRK1 OPRL1 OPRM1 OR10A2 OR10A3 OR10A4 OR10A5 OR10A6 OR10A7 OR10AC1 OR10AD1 OR10AG1 OR10C1 OR10D3 OR10G2 OR10G3 OR10G4 OR10G6 OR10G7 OR10G8 OR10G9 OR10H1 OR10H2 OR10H3 OR10H4 OR10H5 OR10J1 OR10J4 OR10J5 OR10K1 OR10K2 OR10P1 OR10Q1 OR10R2 OR10S1 OR10T2 OR10V1 OR10W1 OR10X1 OR10Z1 OR11A1 OR11G2 OR11H1 OR11H12 OR11H2 OR11H4 OR11H6 OR11H7 OR11L1 OR12D2 OR12D3 OR13A1 OR13C2 OR13C3 OR13C4 OR13C5 OR13C8 OR13C9 OR13D1 OR13F1 OR13G1 OR13H1 OR13J1 OR14A2 OR14C36 OR14I1 OR14J1 OR14K1 OR14L1 OR1A1 OR1A2 OR1B1 OR1C1 OR1D2 OR1D4 OR1D5 OR1E1 OR1E2 OR1F1 OR1G1 OR1I1 OR1J1 OR1J2 OR1J4 OR1K1 OR1L1 OR1L3 OR1L4 OR1L6 OR1L8 OR1M1 OR1N1 OR1N2 OR1Q1 OR1S1 OR1S2 OR2A1 OR2A12 OR2A14 OR2A2 OR2A25 OR2A4 OR2A5 OR2A7 OR2AE1 OR2AG1 OR2AG2 OR2AJ1 OR2AK2 OR2AP1 OR2AT4 OR2B11 OR2B2 OR2B3 OR2B6 OR2B8 OR2C1 OR2C3 OR2D2 OR2D3 OR2F1 OR2F2 OR2G2 OR2G3 OR2G6 OR2H1 OR2H2 OR2I1 OR2J1 OR2J2 OR2J3 OR2K2 OR2L13 OR2L2 OR2L3 OR2L5 OR2L8 OR2M2 OR2M3 OR2M4 OR2M5 OR2M7 OR2S2 OR2T1 OR2T10 OR2T11 OR2T12 OR2T2 OR2T27 OR2T29 OR2T3 OR2T33 OR2T34 OR2T35 OR2T4 OR2T5 OR2T6 OR2T7 OR2T8 OR2V1 OR2V2 OR2W1 OR2W3 OR2Y1 OR2Z1 OR3A1 OR3A2 OR3A3 OR4A15 OR4A16 OR4A47 OR4A5 OR4B1 OR4C11 OR4C12 OR4C13 OR4C15 OR4C16 OR4C3 OR4C45 OR4C46 OR4C5 OR4C6 OR4D1 OR4D10 OR4D11 OR4D2 OR4D5 OR4D6 OR4D9 OR4E1 OR4E2 OR4F15 OR4F17 OR4F21 OR4F3 OR4F5 OR4F6 OR4K1 OR4K13 OR4K14 OR4K15 OR4K17 OR4K2 OR4K3 OR4K5 OR4L1 OR4M1 OR4M2 OR4N2 OR4N4 OR4N5 OR4P4 OR4Q2 OR4Q3 OR4S1 OR4S2 OR4X1 OR4X2 OR51A2 OR51A4 OR51A7 OR51B2 OR51B4 OR51B5 OR51B6 OR51D1 OR51E1 OR51E2 OR51F1 OR51F2 OR51G1 OR51G2 OR51I1 OR51I2 OR51L1 OR51M1 OR51Q1 OR51S1 OR51T1 OR51V1 OR52A1 OR52A5 OR52B2 OR52B4 OR52B6 OR52D1 OR52E1 OR52E2 OR52E4 OR52E5 OR52E6 OR52E8 OR52H1 OR52I1 OR52I2 OR52J3 OR52K1 OR52K2 OR52L1 OR52M1 OR52N1 OR52N2 OR52N4 OR52N5 OR52P1 OR52R1 OR52W1 OR56A1 OR56A3 OR56A4 OR56A5 OR56B1 OR56B2 OR56B4 OR5A1 OR5A2 OR5AC2 OR5AK2 OR5AL1 OR5AN1 OR5AP2 OR5AR1 OR5AS1 OR5AU1 OR5B12 OR5B17 OR5B2 OR5B21 OR5B3 OR5C1 OR5D13 OR5D14 OR5D16 OR5D18 OR5F1 OR5H1 OR5H14 OR5H15 OR5H2 OR5H6 OR5I1 OR5J2 OR5K1 OR5K2 OR5K3 OR5K4 OR5L1 OR5L2 OR5M1 OR5M10 OR5M11 OR5M3 OR5M8 OR5M9 OR5P2 OR5P3 OR5T1 OR5T2 OR5T3 OR5V1 OR5W2 OR6A2 OR6B1 OR6B2 OR6B3 OR6C1 OR6C2 OR6C3 OR6C4 OR6C6 OR6C65 OR6C68 OR6C70 OR6C74 OR6C75 OR6C76 OR6F1 OR6J1 OR6K2 OR6K3 OR6K6 OR6M1 OR6N1 OR6N2 OR6P1 OR6Q1 OR6S1 OR6T1 OR6V1 OR6X1 OR6Y1 OR7A10 OR7A17 OR7A5 OR7C1 OR7C2 OR7D2 OR7D4 OR7E24 OR7G1 OR7G2 OR7G3 OR8A1 OR8B12 OR8B2 OR8B3 OR8B4 OR8B8 OR8D1 OR8D2 OR8D4 OR8G1 OR8G5 OR8H1 OR8H2 OR8H3 OR8I2 OR8J1 OR8J2 OR8J3 OR8K1 OR8K3 OR8K5 OR8S1 OR8U1 OR8U3 OR8U8 OR8U9 OR9A2 OR9A4 OR9G1 OR9G4 OR9G9 OR9I1 OR9K2 OR9Q1 OR9Q2 OXER1 OXGR1 OXTR P2RY1 P2RY10 P2RY11 P2RY12 P2RY13 P2RY14 P2RY2 P2RY4 P2RY6 P2RY8 PRLHR PROKR1 PROKR2 PTAFR PTGDR PTGDR2 PTGER1 PTGER2 PTGER3 PTGER4 PTGFR PTGIR PTH1R PTH2R QRFPR RGR RHO RRH RXFP1 RXFP2 RXFP3 RXFP4 S1PR1 S1PR2 S1PR3 S1PR4 S1PR5 SCTR SMO SSTR1 SSTR2 SSTR3 SSTR4 SSTR5 SUCNR1 TAAR1 TAAR2 TAAR5 TAAR6 TAAR8 TAAR9 TACR1 TACR2 TACR3 TAS1R1 TAS1R2 TAS1R3 TAS2R1 TAS2R10 TAS2R13 TAS2R14 TAS2R16 TAS2R19 TAS2R20 TAS2R3 TAS2R30 TAS2R31 TAS2R38 TAS2R39 TAS2R4 TAS2R40 TAS2R41 TAS2R42 TAS2R43 TAS2R45 TAS2R46 TAS2R5 TAS2R50 TAS2R60 TAS2R7 TAS2R8 TAS2R9 TBXA2R TRHR TSHR UTS2R VIPR1 VIPR2 VN1R1 VN1R2 VN1R3 VN1R4 VN1R5 XCR1

Column: 10571_2020_971_MOESM1_ESM.xlsx-Genes_by_category-6TM-GPCR_genes_this_study
Caption: Supplementary file1 (XLSX 44 kb)
Genes (12): CCKAR CCKBR GLP2R OPRD1 OPRK1 OPRL1 OPRM1 OR2AJ1 OR56A5 OR9Q2 QRFPR TACR2

Column: 10571_2020_971_MOESM1_ESM.xlsx-Genes_by_category-Pain_genes_Parisien_et_al_2019_PMID_30763288
Caption: Supplementary file1 (XLSX 44 kb)
Genes (798): ABCB1 ABCC3 ABCC4 ACE ACE2 ACHE ACP3 ACSL1 ACSL6 ADAM11 ADAMTS5 ADCY1 ADCY5 ADCY7 ADCY8 ADCYAP1 ADCYAP1R1 ADM ADORA1 ADORA2A ADORA2B ADORA3 ADRA1A ADRA1B ADRA1D ADRA2A ADRA2B ADRA2C ADRB1 ADRB2 ADRB3 AGER AGPAT1 AGT AGTR1 AGTR2 AGXT AKR1B10 ALOX12 ALOX5 ALOXE3 ANXA1 ANXA2 ANXA5 AP1G1 APOE APP AQP1 AQP4 ARG1 ARL5B ARRB1 ARRB2 ARTN ASIC1 ASIC2 ASIC3 ASIC4 ATF1 ATF3 ATF6B ATL1 ATP1A1 ATP1A2 ATP1B3 ATP2B1 ATP6V1A ATP6V1B2 ATP6V1G2 AVPR1A AVPR1B AVPR2 BACE1 BAMBI BBS1 BBS4 BDKRB1 BDKRB2 BDNF BHLHE22 BLOC1S6 BTG2 C3 C6orf15 CA4 CA8 CACNA1A CACNA1B CACNA1E CACNA1G CACNA1H CACNA2D1 CACNA2D2 CACNA2D3 CACNA2D4 CACNB3 CACNG2 CALB1 CALCA CALCB CALCRL CALM2 CAMK2A CAMK2B CAMK2D CAMK2G CAMK4 CASP1 CAT CCHCR1 CCK CCKAR CCKBR CCL2 CCL21 CCL3 CCL4 CCL5 CCND2 CCR1 CCR2 CCR7 CCRL2 CCT5 CD14 CD274 CD302 CD38 CD4 CD40 CD69 CDK5 CDK5R1 CDKN1A CHRFAM7A CHRM1 CHRM2 CHRM3 CHRM4 CHRM5 CHRNA3 CHRNA4 CHRNA5 CHRNA6 CHRNB2 CHUK CLCN6 CLOCK CNGA3 CNR1 CNR2 COL11A2 COL9A1 COMT COQ10A CORO1A CPN1 CRABP2 CREB1 CRH CRHBP CRHR1 CRHR2 CRIP2 CRYAA CSF2RB CSK CSNK1A1 CSNK1E CTSD CTSH CTSS CX3CL1 CX3CR1 CXCL13 CXCL5 CXCR3 CXCR4 CYBB CYP19A1 CYP2D6 CYP2E1 DAB1 DAO DBH DBI DDC DDR1 DDX24 DDX39B DHX16 DICER1 DISC1 DLG2 DLG4 DNMT1 DPP4 DPYSL4 DRD1 DRD2 DRD3 DRD4 DRD5 DRGX DTNBP1 ECE2 EDN1 EDNRA EDNRB EFNB1 EFNB2 EGF EGFL8 EGFR EGR1 EGR3 ELOVL3 ELP1 ENPP2 EPB41L2 EPHB1 EPHB2 EPHB3 EPHB4 EPHB6 EPHX1 EPHX2 EPO EPOR ERBB2 ERBB4 EREG ESR1 ESR2 ETV1 EZR F2R F2RL1 F2RL2 F2RL3 FAAH FABP3 FABP5 FCGR3B FGF2 FGFR1 FKBP5 FKBPL FLOT1 FMR1 FN1 FOS FOSB FOXN1 FPR1 FPR2 FSTL1 FYN GABARAPL1 GABBR1 GABBR2 GABRA1 GABRA2 GABRA4 GABRA6 GABRB1 GABRB2 GABRB3 GABRD GABRG2 GABRG3 GABRR1 GAD1 GAD2 GAL GALR1 GALR2 GALR3 GAS7 GBP1 GBP2 GCH1 GDNF GFAP GFRA2 GH1 GHR GHRHR GIP GJA1 GJB2 GLA GLRA1 GLRA2 GLRA3 GLRB GNAO1 GNAQ GNAZ GNB3 GNG5 GPR55 GPSM3 GPX4 GRIA1 GRIA2 GRIA3 GRIA4 GRIK1 GRIN1 GRIN2A GRIN2B GRIN2D GRIN3B GRK2 GRK3 GRK4 GRK5 GRK6 GRM1 GRM2 GRM3 GRM5 GRM8 GRP GSTM1 GSTT1 GTF2H4 GUCY1B1 GYG1 HCN1 HCN2 HCRT HDAC4 HDC HIF1A HLA-A HLA-C HLA-DQA1 HLA-DQB1 HLA-DRB1 HMGB1 HMOX2 HNRNPD HNRNPU HOXB4 HOXB8 HOXD1 HRH1 HRH2 HRH3 HSD17B8 HSP90AA1 HSP90AB1 HSPA8 HSPA9 HTR1A HTR1B HTR2A HTR2B HTR2C HTR3A HTR3B HTR7 IAPP IER3 IFI30 IFNG IFNGR1 IFRD1 IGF1 IKBKB IKBKE IL10 IL12B IL13 IL16 IL17A IL18 IL1A IL1B IL1R1 IL1R2 IL1RAP IL1RN IL2 IL21R IL22RA1 IL22RA2 IL2RA IL2RB IL33 IL4 IL5 IL6 IL6ST IL7R INSIG1 ITGA2 ITGAM ITPR1 JPT1 JUN KCNA1 KCNA2 KCNC2 KCND2 KCNIP3 KCNJ10 KCNJ11 KCNJ3 KCNJ5 KCNJ6 KCNJ8 KCNJ9 KCNK18 KCNK2 KCNK3 KCNK9 KCNQ2 KCNQ3 KCNS1 KCTD17 KIF1A KIT KLF10 KLF7 KLK1 KLKB1 KPNB1 KRAS L1CAM LAMA4 LAMTOR3 LEP LEPR LGALS1 LIPM LMX1B LPAR1 LPAR3 LST1 LTA LTB LXN LYN LYST MAOA MAOB MAP2K1 MAP2K3 MAP3K1 MAP3K8 MAP6 MAPK1 MAPK11 MAPK13 MAPK14 MAPK3 MAPK8 MAPT MC1R MC4R MCF2L MDC1 MECP2 MEFV MGLL MICA MICB MME MMP24 MMP9 MPDZ MPO MPZ MRGPRD MRGPRE MRGPRX2 MSN MTDH MTHFR MTMR6 MUC21 MUCL3 MYD88 NAB1 NAV2 NBL1 NCAM1 NCR3 NDN NFE2L2 NFKB1 NFKBIA NFKBIL1 NFKBIZ NGF NGFR NIPSNAP1 NLGN2 NLRP3 NMU NMUR2 NOS1 NOS2 NOS3 NOTCH4 NOVA1 NOX1 NPB NPEPPS NPFF NPPC NPVF NPY NPY1R NPY2R NPY5R NQO1 NR2F6 NR3C1 NR4A1 NR4A2 NR4A3 NRG1 NRM NRN1 NSF NT5E NTF3 NTF4 NTRK1 NTRK2 NTRK3 NTS NTSR1 NTSR2 OLR1 OPRD1 OPRK1 OPRL1 OPRM1 OPRPN OSM OXT OXTR P2RX2 P2RX3 P2RX4 P2RX5 P2RX7 P2RY1 P2RY12 P2RY13 P2RY2 P2RY4 P2RY6 PACSIN1 PATJ PAWR PBX2 PCSK2 PDGFB PDYN PENK PER1 PER2 PICK1 PIK3CA PIK3CB PIK3CG PIP5K1A PIP5K1B PIP5K1C PIRT PITX3 PJA2 PLA2G4A PLA2G4B PLAUR PLCB1 PLCB3 PLCB4 PLCD4 PLCG1 PLCL1 PMP22 PNMT PNOC POMC POMK POR POU5F1 PPARA PPARG PPP1R1B PPP1R9B PPP3CA PPP3CC PPP3R1 PPP3R2 PPT2 PRKAA2 PRKACA PRKACB PRKAG2 PRKAR1B PRKCA PRKCB PRKCD PRKCE PRKCG PRKD3 PRKG1 PRL PRLHR PRLR PRNP PROK2 PROKR1 PRRT1 PRX PSMB8 PSMB9 PTAFR PTGDR PTGDS PTGER1 PTGER2 PTGER3 PTGER4 PTGES PTGES3 PTGFR PTGIR PTGS1 PTGS2 PTH2 PTN PTP4A1 PTPN5 PTPN6 PTPRO PTPRZ1 PYY RAB20 RAB5A RAB8B RABGGTA RACK1 RAD52 RAG1 RAP1A RASD2 RBMX RBMXL2 REG3A RELA RELN RET RETREG1 RGS2 RGS4 RGS9 RING1 RNF5 RPS18 RPS6KA3 RTN4 RUNX1 RUNX2 RUNX3 RXRB S100A10 S100A2 S100B SAMSN1 SC5D SCD SCG2 SCN10A SCN11A SCN1A SCN2A SCN2B SCN3A SCN3B SCN5A SCN7A SCN8A SCN9A SET SFTA2 SGK1 SGK3 SHC1 SIGMAR1 SLC12A2 SLC12A5 SLC12A6 SLC15A2 SLC17A6 SLC17A7 SLC17A8 SLC18A2 SLC1A3 SLC29A1 SLC32A1 SLC39A7 SLC44A4 SLC6A1 SLC6A11 SLC6A13 SLC6A2 SLC6A3 SLC6A4 SLC7A13 SLC9A1 SOD2 SPARC SPP1 SPRR1B SPTLC1 SPTLC2 SPX SRD5A1 SSTR4 ST8SIA1 STAU1 STAU2 STK39 STOML3 STX1A SYN2 TAAR1 TAAR2 TAAR5 TAAR6 TAAR8 TAAR9 TAC1 TACR1 TACR2 TACR3 TAFA4 TAMALIN TAP1 TAP2 TCF19 TCIRG1 TGFB1 TH THBS1 THBS4 TIMP1 TLR2 TLR4 TMSB10 TMSB4X TNF TNFAIP3 TNFRSF1A TNFRSF1B TNXB TPH2 TRIM10 TRIM15 TRIM26 TRIM31 TRIM40 TRPA1 TRPM3 TRPM8 TRPV1 TRPV2 TRPV3 TRPV4 TSPAN8 TUBA1C TYRP1 UBE2G2 UCHL1 UCP2 UGT1A6 VARS2 VDR VEGFA VIP VPS4A VPS4B VPS52 WLS WNK1 XDH YWHAZ ZFAND5 ZFAND6

Column: 10571_2020_971_MOESM1_ESM.xlsx-Genes_by_category-Pain_6TM-GPCR
Caption: Supplementary file1 (XLSX 44 kb)
Genes (7): CCKAR CCKBR OPRD1 OPRK1 OPRL1 OPRM1 TACR2

Column: 10571_2020_971_MOESM1_ESM.xlsx-Genes_by_category-Psychiatric_genes_Psygenet_org_PMID_25964630
Caption: Supplementary file1 (XLSX 44 kb)
Genes (1335): A2M AANAT ABCA1 ABCA13 ABCB1 ABCB4 ABCC9 ABCG1 ABI3BP ABO ACADS ACE ACHE ACP1 ACSL4 ACSL6 ACSM1 ACTB ACTR2 ADAM12 ADAMTS12 ADAMTSL3 ADARB1 ADCY2 ADCY3 ADCY5 ADCY7 ADCY8 ADCYAP1 ADCYAP1R1 ADH1B ADK ADM ADNP ADNP2 ADORA1 ADORA2A ADRA1A ADRA1B ADRA2A ADRA2C ADRB1 ADRB2 ADRB3 ADSS2 AFG1L AGA AGER AGO1 AGT AGXT2 AHI1 AKAP10 AKAP5 AKAP8 AKR1A1 AKR1C3 AKR1C4 AKT1 AKT2 ALDH1A1 ALDH1A2 ALDH2 ALDH3A1 ALDH3B1 ALG8 ALK ALOX12 AMACR AMBRA1 ANK3 ANKK1 ANPEP AP2B1 AP3M1 APAF1 APBA2 APC APOBEC3A APOBEC3C APOD APOE APOH APP APRT AQP4 AR ARC ARHGAP1 ARHGAP18 ARHGAP26 ARHGAP32 ARHGEF10 ARHGEF11 ARRB1 ARRB2 ARSA ARTN ARVCF ASAH1 ASMT ASTN2 ATF3 ATF4 ATF5 ATM ATOH7 ATP1A1 ATP1A2 ATP1A3 ATP2A2 ATP7B ATXN1 ATXN2 ATXN3 AUTS2 AVP AVPR1A AVPR1B B2M B3GAT1 B3GAT2 B3GNT2 BACE1 BAG1 BCHE BCL11A BCL2 BCL9 BCR BDKRB2 BDNF BECN1 BHLHE40 BHLHE41 BICC1 BID BIK BLOC1S1 BLOC1S3 BMAL1 BMAL2 BMP7 BRAP BRCA1 BRCA2 BRD1 BSCL2 BSG BTBD9 BTC C1QA C1QB C1QTNF3 C4BPA C4BPB C9orf72 CABIN1 CACNA1A CACNA1B CACNA1C CACNA1D CACNA1F CACNB2 CACNG2 CACNG5 CACNG8 CADPS2 CALB1 CALCA CALM1 CALM2 CALR CALY CAMK2A CAMKK2 CARTPT CASP3 CASP8 CAT CAV1 CBS CC2D1A CCDC68 CCDC86 CCK CCKAR CCL2 CCL24 CCNA2 CCND1 CCND2 CCR5 CCR6 CCR7 CD14 CD163 CD34 CD48 CD99 CDC25C CDC42 CDC42EP3 CDC42SE2 CDH13 CDH17 CDH7 CDK16 CDK5 CDK5R1 CDKN1C CDKN2A CEACAM21 CELSR1 CETN1 CGNL1 CHAT CHEK1 CHGA CHGB CHMP1B CHRFAM7A CHRM1 CHRM2 CHRM3 CHRM4 CHRM5 CHRNA2 CHRNA3 CHRNA4 CHRNA5 CHRNA6 CHRNA7 CHRNB2 CHRNB3 CKB CLDN11 CLDN5 CLEC10A CLOCK CLU CLVS2 CMKLR1 CMYA5 CNIH3 CNIH4 CNNM2 CNP CNPPD1 CNR1 CNR2 CNTF CNTN4 CNTN6 CNTNAP2 COMT CPLX1 CPLX2 CREB1 CREBBP CREM CRH CRHBP CRHR1 CRHR2 CRMP1 CRP CRTC1 CRY1 CRY2 CRYZ CSF2 CSF2RA CSF2RB CSMD1 CSMD2 CSNK1D CSNK1E CSPG5 CSRP1 CTCF CTLA4 CTNNA2 CTNNB1 CTNND2 CTRL CTSK CTXN3 CUX1 CUX2 CXCL10 CXCL8 CYFIP1 CYP19A1 CYP1A1 CYP1A2 CYP1B1 CYP26B1 CYP26C1 CYP27B1 CYP2B6 CYP2C19 CYP2C9 CYP2D6 CYP2E1 CYP3A4 CYP3A5 DAAM2 DAO DAOA DAZAP1 DBH DBI DBN1 DBNL DCANP1 DCC DCDC2 DCLK1 DCTN5 DDC DDIT4 DDO DDR1 DEAF1 DGCR6 DGCR8 DGKB DGKH DICER1 DIO2 DIO3 DISC1 DKK3 DKK4 DLG2 DLG3 DLG4 DLGAP1 DLGAP2 DLL4 DLX1 DNAH8 DNAJB1 DNM1 DNMT1 DNMT3B DNMT3L DOCK4 DOCK9 DOK5 DORIP1 DPP4 DPYSL2 DRD1 DRD2 DRD3 DRD4 DRD5 DROSHA DSCAM DTNBP1 DUSP1 DUSP4 DUSP6 DYM EDEM1 EDN1 EFCAB11 EFNB2 EGF EGFR EGR1 EGR2 EGR3 EGR4 EHD3 EHHADH EIF2S1 EIF4B ELAVL2 ELOVL5 EML5 EMP1 EMX2 EN1 EN2 ENO1 ENO2 ENPEP ENTPD4 ERBB3 ERBB4 ERVW-1 ESR1 ESR2 ESS2 ETNPPL F9 FAAH FABP3 FABP5 FABP7 FADS1 FADS2 FAS FASN FBP1 FBXL3 FBXO45 FCGR2A FEV FEZ1 FGF17 FGF2 FGF20 FGFR1 FGFR2 FHIT FKBP1A FKBP4 FKBP5 FLNB FMR1 FN1 FOLH1 FOS FOSB FOXD3 FOXO3 FOXP2 FOXP3 FREM3 FSTL1 FTL FTO FUT8 FXYD1 FXYD6 FYN FZD3 FZD4 G6PD GABARAP GABBR1 GABBR2 GABPA GABRA1 GABRA3 GABRA4 GABRA5 GABRA6 GABRB1 GABRB2 GABRB3 GABRD GABRG1 GABRG2 GABRR1 GABRR2 GAD1 GAD2 GADD45B GADL1 GAL GALR2 GAP43 GAS2L1 GCH1 GCLC GCLM GDE1 GDNF GEMIN4 GFAP GFRA1 GFRA2 GFRA3 GH1 GHRH GHRL GJA1 GJA5 GJA8 GJD2 GLO1 GLRA2 GLS GLS2 GLT8D1 GLUL GLYAT GMIP GNA12 GNAL GNAO1 GNAS GNB1L GNB3 GNPAT GPM6A GPR50 GPR52 GPR78 GPRC5D GPRIN2 GPS1 GPX1 GRB10 GRB2 GRIA1 GRIA2 GRIA3 GRIA4 GRID1 GRIK1 GRIK2 GRIK3 GRIK4 GRIK5 GRIN1 GRIN2A GRIN2B GRIN2C GRIN3A GRIP1 GRK2 GRK3 GRK5 GRK6 GRM1 GRM2 GRM3 GRM4 GRM5 GRM7 GRM8 GRN GRPR GSK3B GSN GSS GSTA1 GSTM1 GSTM2 GSTP1 GSTT1 GSTT2 GSTZ1 GYPE H1-4 H1-5 H2AX H2BC11 HAGH HAPLN3 HCAR2 HCAR3 HCN1 HCN4 HCRT HCRTR1 HDAC1 HDAC2 HDAC3 HDAC4 HDAC5 HDAC6 HDAC9 HERC2 HES6 HFE HHAT HIF1A HINT1 HIP1R HK1 HLA-A HLA-B HLA-C HLA-DPB1 HLA-DQB1 HLA-DRB1 HLA-DRB4 HLA-E HLA-G HLF HMGA1 HMGXB4 HMOX1 HOMER1 HOMER2 HP HP1BP3 HPGDS HPS4 HPSE HRH2 HSD11B1 HSF1 HSP90AA1 HSP90B1 HSPA12A HSPA1A HSPA1B HSPA1L HSPA4 HSPA5 HSPA9 HSPB3 HTR1A HTR1B HTR1D HTR1F HTR2A HTR2C HTR3A HTR3B HTR3D HTR3E HTR4 HTR5A HTR6 HTR7 HTT ICAM1 IDE IDO1 IFNA1 IFNAR1 IFNG IFNL3 IFT27 IGF1 IGF2 IGF2BP2 IGFBP2 IKBKE IL10 IL10RA IL11 IL12B IL17C IL18 IL18R1 IL19 IL1A IL1B IL1RAPL1 IL1RN IL2 IL20 IL24 IL2RA IL2RB IL2RG IL3 IL3RA IL4 IL6 IL6R IL9R IMPA1 IMPA2 IMPACT INPP1 INS IPO5 IRF7 ISL1 ITGA8 ITGA9 ITGAL ITGAM ITGB3 ITIH1 ITIH3 ITIH4 ITPR1 JAG1 JAG2 JARID2 JUN KALRN KAT2B KAT6B KAT8 KCNH1 KCNH2 KCNH6 KCNJ10 KCNJ3 KCNJ6 KCNK2 KCNK9 KCNN3 KCNQ2 KCNQ3 KCNS1 KCNS3 KCTD12 KDR KIF17 KIF2A KLF5 KLK8 KMO KMT2A KPNA3 KREMEN1 KYAT1 KYAT3 KYNU LARS2 LASP1 LBX1 LCN2 LDHA LEP LGI1 LHPP LHX5 LHX6 LIF LIFR LILRB1 LMAN2L LMOD2 LMX1A LMX1B LPAR1 LPL LRP1 LRP2 LRP8 LRRK2 LRRTM1 LSAMP LTA LTA4H LYRM4 M6PR MAD1L1 MAG MAGEL2 MAGI1 MAGI2 MAOA MAOB MAP2 MAP2K1 MAP2K5 MAP2K7 MAP6 MAPK1 MAPK14 MAPK3 MAPK8 MAPT MARK2 MBD2 MBD5 MBL2 MBNL1 MBP MC1R MC2R MC4R MC5R MCAT MCHR1 MCHR2 MCTP2 MDGA1 MDH1 MDK MDM4 ME2 MED12 MED15 MEF2A MEGF10 MFGE8 MICB MIF MLC1 MLLT3 MMAB MMP10 MMP3 MMP8 MMP9 MOBP MOG MORC1 MPC2 MPPE1 MPZL1 MSRA MSRB1 MSS51 MT-ATP6 MT-CO2 MT-ND1 MT2A MTHFD1 MTHFR MTNR1A MTNR1B MTOR MTR MYD88 MYH9 MYO16 MYO5B MYO9B MYT1L NALCN NAPG NAV1 NAV2 NCAM1 NCAN NCKAP5 NCOR2 NCS1 NDE1 NDEL1 NDP NDST3 NDUFS1 NDUFS7 NDUFV1 NDUFV2 NDUFV3 NEDD4 NEFL NEFM NEK4 NELL1 NEUROG1 NFASC NFIX NFKB1 NGF NGFR NLGN1 NLGN2 NNMT NOD2 NOS1AP NOS2 NOS3 NOTCH4 NPAS1 NPAS2 NPAS3 NPAS4 NPS NPSR1 NPTN NPY NPY1R NPY2R NQO1 NQO2 NR1D1 NR2E1 NR3C1 NR3C2 NR4A2 NRG1 NRG3 NRGN NRN1 NRTN NRXN1 NRXN2 NRXN3 NSF NTF3 NTF4 NTM NTNG2 NTRK2 NTRK3 NTS NTSR1 NUFIP2 NUMBL OAS2 OLIG2 OPA1 OPCML OPN4 OPRD1 OPRK1 OPRM1 OR7D4 ORM1 OTX2 OXSR1 OXT OXTR P2RX7 PADI2 PADI4 PAFAH1B1 PAH PAK5 PALB2 PANK2 PANX2 PARL PAWR PAX6 PBRM1 PCDH11Y PCDH17 PCDH8 PCK1 PCLO PCNT PDCD2 PDCD6 PDE10A PDE11A PDE1B PDE4A PDE4B PDE4D PDE7B PDE9A PDGFRB PDIK1L PDLIM5 PDYN PDZK1 PEA15 PEMT PENK PER2 PER3 PEX19 PEX5L PFKFB3 PFKL PGAM1 PGP PHETA1 PHOX2B PI4K2B PI4KA PICK1 PIK3C3 PIK3CA PINK1 PIP4K2A PIP4K2C PITX3 PKNOX2 PLA2G1B PLA2G2A PLA2G4A PLA2G4B PLA2G4C PLA2G4D PLA2G6 PLA2G7 PLAA PLAT PLCB1 PLCG1 PLCXD3 PLEKHA6 PLG PLLP PLP1 PLSCR4 PLXNA2 PMCH PMP2 PNOC PNPO POLG POMC PON1 POU3F1 POU3F2 PPARA PPARD PPARG PPARGC1A PPIA PPID PPP1R1B PPP1R9B PPP2R2B PPP2R2C PPP3CC PPP3R1 PRDX6 PREP PRIMA1 PRKCA PRKCB PRKCI PRKCZ PRL PRND PRNP PRODH PRODH2 PROK2 PROKR2 PROM1 PRSS16 PSAT1 PSD PSD3 PSEN1 PSEN2 PSMB4 PSPN PTGDS PTGER3 PTGS1 PTGS2 PTPA PTPN1 PTPN21 PTPN5 PTPN6 PTPRA PTPRC PTPRR PTPRZ1 PTX3 PYY QKI R3HDML RAC1 RACK1 RAI1 RANBP1 RANBP9 RAPGEF5 RAPGEF6 RAPH1 RARA RASD2 RASGRF1 RASGRP1 RBP1 RCBTB1 REEP5 RELA RELN REN REST RETREG2 RFX4 RGS1 RGS10 RGS2 RGS4 RGS5 RGS6 RHD RIMS2 RIMS3 RNF123 RNF41 RNPS1 ROR1 RORA RTKN2 RTN4 S100A10 S100A9 S100B S1PR1 SAT1 SBNO2 SCGB1A1 SCN8A SDCCAG8 SDHA SEC24C SELP SEMA3A SEMA3D SEPTIN11 SERPINA1 SERPINA3 SERPINA6 SERPINE1 SERPINI1 SERTAD1 SETD1A SETDB1 SEZ6L SFRP1 SGCE SGK1 SH3PXD2A SHANK1 SHANK3 SHMT1 SHOX2 SIGMAR1 SIRPB1 SIRT1 SIRT2 SIRT5 SLC12A2 SLC12A5 SLC12A6 SLC17A6 SLC17A7 SLC18A1 SLC18A2 SLC1A1 SLC1A2 SLC1A3 SLC1A4 SLC1A5 SLC1A6 SLC20A2 SLC22A16 SLC23A3 SLC25A1 SLC25A12 SLC25A27 SLC25A4 SLC29A3 SLC30A3 SLC30A4 SLC30A8 SLC32A1 SLC38A2 SLC39A3 SLC5A7 SLC6A1 SLC6A11 SLC6A12 SLC6A13 SLC6A15 SLC6A2 SLC6A3 SLC6A4 SLC6A5 SLC6A9 SLC7A10 SLCO1C1 SLIT3 SMAD5 SMARCA2 SMOX SMS SNAP25 SNAP29 SNCB SNX31 SOBP SOCS2 SOD1 SOD2 SORCS2 SOX10 SOX5 SOX6 SOX9 SP1 SP3 SP4 SP8 SPR SPTBN2 SRD5A1 SRD5A2 SREBF1 SREBF2 SRGAP3 SRR SRRT SRSF10 SRSF3 SST SSTR3 SSTR5 ST3GAL1 ST6GALNAC1 ST8SIA2 ST8SIA4 STAB1 STAT3 STH STIP1 STMN1 STON2 STX1A STXBP1 SULT1A1 SULT4A1 SV2A SYN1 SYN2 SYN3 SYNDIG1 SYNE1 SYNGAP1 SYNGR1 SYNJ2 SYT11 TAAR1 TAAR6 TAC1 TACR1 TACR3 TAP1 TAP2 TAPBP TAS2R38 TBC1D25 TBP TBX1 TBX19 TBX21 TCF4 TCF7L2 TCP1 TDO2 TEF TENM4 TERT TET1 TF TFAP2A TFCP2 TGFB1 TGFBR2 TGM2 TGOLN2 TH TIGAR TIMELESS TIMP1 TIMP4 TLE1 TLL1 TLL2 TLR2 TLR3 TLR4 TLR7 TMEM245 TMSB10 TNF TNFRSF1A TNFRSF1B TNFSF13 TNFSF13B TNIK TNXB TOM1 TOMM40 TOP3B TOR1A TPH1 TPH2 TPI1 TPO TPPP TPT1 TREM1 TRH TRIM69 TRMT2A TRPC7 TRPM1 TRPM2 TSHZ1 TSNARE1 TSNAX TSPAN8 TSPO TTC9B TTR TUBA8 TXNDC5 TXNRD2 TYK2 TYR TYROBP UCN UCN3 UCP2 UFD1 UHMK1 ULK4 UNC5C USP46 VAMP1 VAMP2 VAMP3 VAMP7 VAPA VDR VEGFA VGF VIP VIPR2 VLDLR VPS13A VRK2 VSNL1 WFS1 WHRN WNK3 WNK4 WNT2 WWC1 XBP1 XRCC1 XRCC4 YWHAE YWHAH YWHAZ ZBTB16 ZDHHC8 ZIC2 ZNF74 ZNF804A ZSCAN31

Column: 10571_2020_971_MOESM1_ESM.xlsx-Genes_by_category-Addiction_genes_Li_et_al_2008_PMID_18179280
Caption: Supplementary file1 (XLSX 44 kb)
Genes (378): ABAT ACTN2 ADCY6 ADCY8 AFF1 AKR1B1 ALB ALDOC ALOX12B APOD APOE APP AQP1 ARC ART3 ASAH1 ATP1A3 ATP5F1B ATP6V1B2 ATP6V1E1 ATXN1 BCL2L1 BDNF BLNK BTG3 C4BPB CA2 CACNA1D CACNG1 CALB2 CALCA CALM2 CAMK2A CAP2 CAPNS1 CAPZB CARTPT CASP3 CCK CCN2 CCND1 CCR1 CCR5 CDK5 CDKN1A CEBPD CHN2 CHRNA4 CHRNA7 CKB CLCN3 CLDN5 CLDN7 CLIC4 CLOCK CLPTM1 CLTB CNP CNR1 COL1A2 COX6C COX7A2 CPE CRABP1 CRABP2 CREB1 CREM CRTAM CRYAA CRYAB CRYM CTNNB1 CTNND2 CX3CL1 CXCL12 CXCR4 CYP2A6 DBH DDIT4 DLX1 DNAJB1 DPF2 DRD2 DRD3 DRD4 DUSP6 EGR1 EGR2 EMP1 ENO1 ENO2 ENO3 ENPP2 EPX ERBB3 ERRFI1 ETV5 FAAH FABP7 FAM107A FGF2 FKBP5 FN1 FOS FOSB FOXP1 FPR3 FSCN1 FZD9 GAA GABBR1 GABBR2 GABRB1 GABRG1 GABRG2 GAD1 GADD45G GAPDH GCLC GDA GDF1 GDNF GFAP GLUD1 GNA11 GNAI1 GNAO1 GNAQ GNB1 GNB5 GOSR1 GPM6B GRB2 GRIA2 GRIK1 GRIK5 GRIN1 GRIN2C GRINA GRM5 GSTP1 HGS HIF1A HLA-C HLA-DRA HLA-DRB5 HMGCR HMOX1 HOMER2 HSPA1A HSPA1B HSPA5 HSPA8 HSPB1 HSPB2 HTR1B HTR2A HTRA1 IFT88 IGF1R IGF2 IGFBP2 IL10RA IL5RA IRF9 ITM2A ITPKB JUN JUNB KALRN KCND2 KCNJ10 KCNMA1 KLF10 KLF15 KLF9 LAMP1 LENG8 LIMS1 LMO3 LRCH4 LTF LYZ MAG MAL MAOB MAP1B MAP2K1 MAPK1 MAPK10 MAPK3 MAPK9 MAPRE3 MAPT MBP MDH2 MEF2C MOBP MOG MPDZ MPO MPZ MST1 MT-CO1 MT1X MT2A NACC1 NAPA NDUFS1 NDUFV2 NEFH NEFL NEFM NELL2 NET1 NF1 NFIA NFIB NFKBIA NKX2-1 NKX2-2 NOG NPTX1 NPTXR NPY NR2F1 NR3C1 NR4A1 NR4A3 NRGN NRP1 NSF NSMAF NTRK2 NUDT4 OLFM1 OPRD1 OPRK1 OPRM1 OSBPL1A PAM PARP4 PC PCP4 PCSK2 PDIA3 PDK4 PDP1 PDYN PENK PER1 PER2 PGLYRP1 PKM PLA2G1B PLCB1 PLP1 PMP22 PPM1B PPP1R2 PPP2CB PPP2R5C PRDX2 PRDX6 PRKAR1A PRKAR1B PRKCA PRKCE PRKCG PRKCZ PSMB4 PTK2 PTPRU PURA QDPR RAB11B RAB31 RAB6A RACK1 RAD23B RAN RB1 RGS4 RGS9 RHOU RNF125 RPL23A RPL3 RPL30 RPS6KA5 RPS6KB2 RPSA RTN1 SCG2 SCHIP1 SCN2B SDC2 SEPTIN4 SERPINA3 SESN1 SF3B1 SFPQ SGK1 SGK3 SLC2A1 SLC3A2 SLC6A1 SLC6A2 SLC6A3 SLC6A4 SMARCD1 SMN1 SMPD2 SMPDL3A SNCA SNCB SOD2 SOX10 SOX2 SOX9 SPARC SPSB1 SPTBN2 SRSF10 SRSF6 SRSF7 STMN2 STX1A STXBP2 SYN1 SYN2 SYNM SYT11 TAC1 TACR1 TACSTD2 TAGLN3 TF TFAP2B TFRC TH THRB THY1 TIMP1 TKT TMED10 TMOD2 TNF TNFRSF9 TOMM70 TP53INP1 TP53INP2 TPI1 TRA2A TRIB2 TRIP10 TSPAN13 TUBA1A TUBA4A TUBGCP2 TULP1 TXNIP UBE2M UBE2V2 UCHL1 UQCRC1 UQCRC2 VAMP3 VDAC1 VSNL1 WBP1L XPO1 YWHAB YWHAG YWHAH ZBTB16 ZMYM1 ZNF385A
